Source: Rummagene, which extracts columns of genes from supplementary tables. Genes are given as human symbols even where the study used another organism, and not in the table's order.

Genes (28): AP2B1, ARPC1A, ATP5MJ, ATP6AP2, CD44, CTNNAL1, EIF4E2, FEZ2, HDLBP, HNRNPL, HNRNPU, HSPA5, KHSRP, LEPR, PDE4DIP, PHKB, PSMA7, RAB2A, RPL27A, RPLP2, SFPQ, SPTBN1, SRP72, TACC1, TNFRSF10B, TPGS2, TPT1, VAMP5
Column: 1745-6150-1-33-S1.doc-0-GeneName
Caption: sets that were either positively or negatively correlated with that of SAGE tags [see **Additional file 1**]  Additional file 1Both positive and negative correlation within a given locus. The data contains the names and descriptions of gene loci with both positive and negative correlations between SAGE tag accession and Affymetrix probe ID  Click here for file

Paper: PMC1634740
